Gene lists read by software from the paper's tables and supplementary files (Rummagene). Names were converted to human gene symbols, whatever the organism studied; row order is not kept.

Genes (2041): VSTM2L, DNAH11, ZFHX4, SH3BGRL3, TBC1D4, CAPNS2, TRPC3, QRFP, UGT1A3, CSF2RA, BDNF, E2F8, SOCS3, TRNT1, OSGIN1, EBF1, SLC4A8, CDK5RAP2, BEND5, FAHD2B, MS4A8, VCAN, CLHC1, KNDC1, PCDHB4, ATP6V1B1, TNFRSF21, PTPRB, RNF223, CDKN2B, ADGRG1, TDRD10, FRMD4B, SH3RF2, KCTD17, SLC16A3, RALGPS1, SH3PXD2A, NFE2L3, FBLL1, PGBD4, ABCB5, IL34, DEFB132, ITGAE, NDRG1, BSN, CAMTA1, LMTK1, RHEBL1, AHRR, MECOM, PCDHA11, PLCH2, CHST15, TP53I3, LRRC37A2, GDPD2, FKTN, MAGI2, AURKA, SHKBP1, CSF2RB, PLAT, CLEC14A, CLEC11A, IL17RE, CDCA2, CASS4, PALM3, THY1, SOX5, SIDT1, PCDHGA6, ASIC4, SPP1, TMEM38A, RIOX1, MB21D2, PROC, SPAG16, TEDC2, DNTTIP1, POF1B, PLSCR1, DACT1, SH3KBP1, RGS16, CFAP263, JAZF1, MSS51, EPOP, ALG1L2, TCHH, RASAL3, BCL6B, THBD, BRINP1, HCK, MXRA5, SPRED3, XKR6, HDAC8, PCDHB15, RORB, FHL2, DBNDD1, PROM2, PCDHGA7, ARHGEF17, CATSPER1, ZNF318, STK33, TAFA2, CXCR3, CRACD, KRT13, MT1E, CCNJL, FNDC3B, TAPBP, PWWP3B, RAG1, DDX23, DRC4, KCNC3, AIFM2, PCDHB9, DSG3, CD86, FIGNL1, ZFHX3, KIF5A, TSPAN33, COL24A1, FOXP1, EPB41L1, INTS6, GDF5, KBTBD8, IHH, FBXO16, TSPAN18, KRT14, AAR2, KCNC4, CPM, CCDC134, CDCA8, RNF123, GEMIN2, CCDC102A, ABHD14B, TUBB8, PHACTR1, SYT6, HMCN2, DAPK1, ATF3, ZNF628, PIKFYVE, POSTN, PCDHA7, XAF1, ELMO2, USB1, GALNT5, IL11, CPT1A, KCNE4, TSKU, NOL9, KPNA7, NUDT14, TSHZ2, KCNA10, PRELP, SLC16A13, NUGGC, PLCB3, FAM86B1, NBPF15, PRMT2IP, RRM2, COL11A2, RASSF10, HECW2, SMYD2, SELENOT, GADL1, AGPAT2, BIRC3, LBX2, MMP28, POR, IGFBP3, NCCRP1, UCP2, DIS3, TTL, MTRF1, ZNF761, ATP8A2, RAI2, MRPL45, ABHD8, FBXO41, ERC1, PCDHA5, RGS9BP, MUC12, KIF4A, EBP, AGAP4, WDR62, GLUD2, BCL9L, RHBDL2, DNAJC16, PER3, SH3BP2, EHMT1, DLGAP3, HVCN1, PFKFB4, ALPL, CABP7, PGBD5, DNAAF2, CHN2, RSPH1, DLL4, DIPK2A, RBBP8, TIAM2, PDGFRA, CFAP20, PCDHB10, ZNF608, NOTCH3, MAP7, RIPOR1, EPB41, CYP2A6, AK8, MSMB, GANC, ALG14, GDPD5, ANXA8, TRPM2, EFCC1, PPM1F, SCRN1, RFPL2, PCDHGB2, GCNT3, FHAD1, FRK, SORBS3, PRPH2, SEPTIN9, SKIL, IKZF2, DAAM1, CLEC18B, ADPRH, SHTN1, KLHDC7A, ST6GALNAC3, EMP2, UBXN10, LMLN, KIAA0513, MAPRE3, CIART, IKZF4, POU2F3, CACNA2D4, JADE1, IER5L, IL18R1, RAB11FIP4, PODNL1, DDX60, PLB1, BRCA2, ZNF319, MAP2K3, SLC4A1AP, FAM167A, SDCBP2, POLQ, MNX1, SLMAP, PRR5L, LIMS3, B4GALT4, STAP2, MFAP2, PIGR, MAK16, ANTXR1, SEC14L1, PLA2G15, SLPI, CELF2, KAZALD1, CHRD, ANO8, MCPH1, RUNX3, ITGB4, LRRC63, SFXN4, LAIR1, RASEF, LINGO1, FANCC, ATP1A1, DGKZ, PLEKHA8, ZNF467, LRRK2, GPSM1, NKPD1, ZNF408, UBE2L3, ZDHHC2, IQCE, TEX15, DOK4, FAM131B, SH3TC1, EVI5L, COL4A1, SUPT16H, SP8, LFNG, VPS41, NOVA1, ECT2, NEK8, VAMP1, ITPR3, HENMT1, SETMAR, ITGAM, PLEKHG1, KBTBD7, DRC5, ARL4D, RAD9A, ARSA, MYB, PER1, HOXB7, GRIP1, SLC9A1, TBCD, CLIC5, ZNF709, RGS22, CCDC191, WWC2, PROS1, DNAH17, DNASE2B, VSIG8, PER2, KLHL24, CENPE, ETV3L, PCDHGA2, MMP14, BLOC1S5, SIX3, BORCS7, KLRG2, SEMA4A, ANK1, SRCIN1, OXCT2, FBXO30, PHF3, QPCT, MYO1G, CFAP54, POLD4, ESPL1, SLC29A1, AGAP6, PHKB, EXTL3, ZNF575, CSMD2, ADGRA2, AJM1, ODAD1, SEZ6L2, MELTF, TEAD1, GASK1B, LILRB1, OLFML1, NTM, GATA6, TMEM123, CHD7, NLGN1, ADD2, ICOSLG, SMC2, TMEM131L, PMFBP1, CIT, POLR3GL, ZNF316, KLF9, PRRG4, CFAP410, PCDHGA1, CIAO1, ZNF23, ENPP5, GAB2, CBLC, ICAM1, TREM1, TMPPE, CLSTN2, ADSS1, KIF24, SNAI3, LRRC37A, MAP1A, ERICH1, CLDN23, JHY, AGAP3, IGF2, DDX19B, AXL, ADORA1, KCNG3, ELF4, SH3BP1, TCF19, HS6ST2, PLA2G2A, GBP3, ARMC9, RIMBP3, GALNT6, CBX2, ITGA11, NGEF, SPTAN1, CHI3L1, ERG, KLRC4, FOXL1, TRIM29, SLC38A12, SLC26A1, SLC4A11, IFIH1, ABAT, ZNF534, AOC2, LRP1, SPECC1, PAX5, TBC1D31, CERCAM, GULP1, GRIN2D, AKAP5, SIM2, SMC1B, EEF1A2, LCAT, LINGO4, WTIP, TK2, RNF170, ETV7, QTGAL, TTC22, CDR2L, GGTLC1, PLA1A, NLGN3, RAP2C, PGAP6, BID, RIMBP2, DGKG, MYH14, SYNGR1, SPACA5, KLF11, ITGA3, KCND1, PNMA3, HROB, OSBPL10, APLF, GREM2, INTS6L, PPARG, P2RX5, KRT2, PCDHGA11, FLVCR2, ANXA1, ARHGEF3, LIX1, DCLK3, PLBD1, SPIC, MTRF1L, GSN, BARX1, FBXO21, PCDHA10, SPTSSB, NOL4L, ATP1B3, FAM81A, THBS2, ADCY9, DNAL4, COMP, NEFH, MISO1, ITPR1, SAPCD2, COL3A1, TVP23A, HR, NTN4, RPS6KB1, KATNAL1, STMN2, PCDH19, ARID5A, ACTRT3, POLR3G, MVK, CDKN2A, ZMYM3, KIF27, ANXA6, IL32, ZNF182, STX1A, IFT80, LRCH1, HEATR4, ELFN1, NUMBL, FAM184A, CREB5, EIF2B5, SHB, CPZ, GPR37, DDIAS, KCNS3, TM4SF18, BHLHE22, KCNK1, HTRA3, ZNF444, SPINT2, CDC42EP1, ARHGEF4, MADD, CYP27B1, PRKX, ALOX15, CHD9, ADAM23, GPRC5A, MAPK11, TMEM132E, ATAD5, HSD11B1L, NTN3, PLXDC1, KLHL32, PCED1B, CHRM3, MYO1A, FAM181B, CCR4, RNASE7, KRTAP5-1, TMEM156, NAA38, PRX, GIPC1, CHM, GLI1, PJA1, NCKAP1L, BMP1, HECTD3, ABCA12, RDH13, TLR9, ARL11, ZNF835, FGFR2, AOC1, SLC26A6, PUS3, NINL, PSME3IP1, CD70, ABCA7, TNFRSF12A, TOX2, PCDHB12, FGF9, PRKAG1, SYT7, MMP15, NTN5, MAP10, RNF207, SCAMP5, CBFA2T2, FBN2, MUC16, TMPRSS3, CCDC116, ORAI2, DIO3, CRY2, UXS1, TMEM140, INAVA, RELB, DNAH1, SALL4, TEDC1, HLF, RIMS1, LRRC3, KCNJ15, P3H2, SEC16A, ACKR2, CD40, MN1, F2RL1, AKNA, PPP2R3B, DRC11, PCSK5, RBM3, RNF144B, SDC1, TRMT9B, SASH3, SIRPG, OLFML2B, TCF15, SNN, GPR63, GJC2, DBN1, CNTFR, LDLRAD4, NAA35, NLRP3, RHOH, RTKN, IL2RG, COL5A1, ZNF684, TUBB3, C2CD2, ALKBH6, CBLN3, SCD5, DYNLT3, PPP1R18, TSSK1B, B3GNT5, FAM219A, ELAPOR1, LONRF1, IFFO1, ANGPTL2, SEMA3A, ZDHHC8, SNX31, BRPF1, HDX, DALRD3, KCTD18, ZNF681, ETV1, BEGAIN, DISP2, CLEC5A, DENND3, SOX7, KCTD13, GSDMC, KRT5, SNX20, HUS1B, TENM2, RCBTB1, EPHX2, SYN1, NLRX1, CLIC6, PIK3C2B, SLC24A3, ZBBX, UQCC4, CACNG8, IL17RD, TCAF2, ZC4H2, HAUS8, RCAN1, PCDHA9, TPPP, CFLAR, SMIM2, AMOT, LNPK, LRRCC1, F8A1, KBTBD4, OTUD7A, C1GALT1, TFF1, FRMD6, NBPF10, MLLT3, FAM124A, DIAPH3, TMSB15B, KCNMA1, PIGA, PIK3R5, OAS3, INF2, GOLGA8K, CD1D, CA11, NCAPD2, GPRASP2, WDR53, VGLL4, SNX8, NCALD, SAMD9, ZNF101, EFS, DHX30, PCDHGA4, VPS9D1, CIITA, TRIM32, BATF3, CDH3, NID2, PPM1L, PDE7B, PCDHGA8, RIBC2, PDE1C, GNAO1, SORL1, TRPM7, KCTD16, CCDC88C, PTAR1, KLF2, NCOA4, ATP10A, DZIP3, PTRH1, ITCH, PRDM1, CD79A, USP2, STAU1, PCDHB14, TFB1M, ADAMTS2, KCNQ1, TLCD2, UGT1A8, TIE1, GUCY2C, FJX1, NLRC5, SLC44A1, AHNAK2, GRHL3, SPINK4, PLCH1, CELSR3, RAB42, KLF8, MT1G, NSD2, CCNB2, ATP6AP2, TREML1, MXI1, HOXB4, EMILIN1, CNTNAP1, SFI1, NHLRC3, GPR4, NUTF2, CLCN2, NHERF2, HDAC9, TTC9, GASK1A, CD4, IFI6, IRF4, PITX2, DCDC2, RBMS3, FZD3, PRKRIP1, KLHDC7B, AAK1, SLC7A4, JDP2, ISOC1, RGL3, ARPC4-TTLL3, PIK3R6, CIMIP2C, ZNF711, TRPV3, ZMYND8, PRKAR2B, KMO, GLI2, RNASEL, SH3RF3, EHHADH, TFR2, FBXL7, NKX3-2, PCDHAC1, WEE1, LMOD3, CHST11, ESR2, NBEA, TNS3, PLEKHH3, ANKRD6, REEP4, GPALPP1, SHC3, PADI2, ESS2, BATF2, KIF26B, AMMECR1, OR1K1, HNF1B, TNFRSF10B, GOLGA8O, P3H3, ARHGEF10, PXDN, DNAAF9, CLSPN, ZBTB43, CCDC40, WASHC2A, KRT80, RUFY4, GRM8, PLXNA4, NR4A1, PDLIM3, CTIF, SAMD9L, TTYH3, EPHA2, EIF2AK4, CDSN, TRAK2, OSBPL3, AP5Z1, TRIM69, MTUS1, TMEM240, R3HCC1, POGLUT3, MAP1S, PLEKHA4, GAN, PDGFRL, JAG2, MRPL32, KCNN3, PCDHB7, RELL1, ARSB, VASN, TMEM130, GART, ZNF107, SAXO4, ENTPD4, KIF12, STIM2, ESRRG, TPGS2, IER3, WRN, TMEM37, HGF, GPR39, ID1, ADGRL1, SH3BGRL2, GOLM1, DLGAP5, CDH1, FTO, MPP7, S100A3, CKAP2L, CEACAM1, ASB15, ASAP3, KLC3, ACHE, VAC14, LCN2, PRKAR1B, SEC11A, RASSF9, GSPT2, PCDH8, CLNK, NOL6, CLDND2, NCOR2, RBP1, IQUB, TOP3A, MLXIP, PNRC1, HYDIN, ZNF860, PCDHB6, DOCK5, HSD17B6, MSX1, RPS24, C7orf25, TBC1D8B, NCBP2L, CCDC22, HAAO, KCNN4, CFL1, USP18, THSD4, INHBB, CHST13, CCBE1, HDIP1, TMEM74, MTR, PRSS22, WNT16, SHISAL1, RGL1, LRRC2, ADCY7, KCNK3, TFEB, PRSS27, GOLGA8Q, SLC61A1, POTEF, TRAM1L1, NIPA1, GRAMD1B, NR2F1, VASH2, VSIG2, ATP11A, SCN3B, ANKRD54, ADAM22, PARD6A, KLF5, SERPINA11, HLA-A, ARHGEF2, BCL11A, F3, SYNPO2L, SPTBN5, ZNF536, PDGFA, PCBP4, PTGES, ADM, SAMD11, BCL2L11, ADGRF3, GREM1, C18orf54, ZMAT5, CUX2, RUMY1, FAM171A1, VWA1, NPAS3, UTP20, MEIS2, ASCL2, FUT8, CEP126, SEC24D, UBTD1, SLCO3A1, KRT16, GRB10, KLF13, SACS, PRRT4, BICC1, VWDE, COG6, IFNL1, ENC1, SLC35C1, CNKSR1, KIAA0319, HLA-DMB, SCN9A, COXFA4L2, RARA, CDKL5, CDCP1, PCDHGB6, CASP2, LDB3, ZNF598, DPYD, CH25H, SEPTIN4, NYAP1, TACC3, FSIP2, IQSEC2, HELZ2, IL13RA2, ZNF208, HSD17B12, MRM2, ELP3, SCN3A, CES3, TOLLIP, TRAM2, VPS37D, E2F2, ANKRD30BL, MYO7A, CAPN10, NRSN2, CFAP184, INO80D, WNT7B, IGHMBP2, SCN2A, ZRSR2, NCKAP5, SERTAD2, PHACTR2, SPR, NBPF20, FAM222A, PCDHB5, FAM180B, CNP, MAGED4B, DTX4, PIGZ, NETO2, FAM168A, WIPF3, IGFN1, CCDC74B, EPDR1, RAB43, NQO1, GPR162, LAMA1, CD163L1, CHADL, TIMM8A, ALDH8A1, LILRB4, CELSR1, ADGRE5, SIRPB2, EXOC3L1, PINX1, COL27A1, NYAP2, ANKRD35, CHSY3, KCTD12, GRIPAP1, RAB6B, ILDR2, PLEKHH2, C1orf198, GZF1, EML6, CPNE5, FNTB, KCNQ5, NFKBIE, TLE1, KIF21B, HRH1, DLL1, HJURP, KRT81, PCDHB16, SAA1, PLCG2, PCDHGA5, GUCY1A1, PCMT1, ACAN, KIF16B, PFKP, MFGE8, DNAH10, SLITRK4, KLF17, RWDD1, GUK1, SYP, ZNF549, FOXL2, NFIC, ZDHHC7, RBM4B, ZNF713, SGTA, ELL, PARVB, KL, PPL, ISLR, PREX1, NPHP4, HNMT, BRSK1, DKK2, ELF3, PCDHB13, OAS1, MAGIX, LASP1, DEPP1, SMTN, MDGA1, EPHB3, SORBS2, MYCL, CACNB4, HINFP, GRHL1, TWF2, POU2AF1, CCDC154, QPRT, GPR179, FAM13A, FAM114A1, GIPR, EFNA1, ADA, FAM180A, CYP4A22, CD3G, GOLGA8R, EFNA3, NRP1, CXCR5, ESAM, PCDHB2, E2F1, FCHO1, GNG7, ANKRD11, TMOD2, RPUSD1, CCNE1, B3GNT3, RARG, TRAPPC5, SPAG17, GSE1, APOD, TTLL7, IQCN, TAS2R39, CLDN1, MST1R, KIF4B, ZSWIM3, SPRY3, TTC7A, DNAJC22, CD6, ASPG, ACVRL1, TICRR, PTER, RAB44, UBC, MTSS2, COX7A2L, BCL7C, SP5, AVPR2, CXCL1, RERG, PCDHGA10, NHS, COL1A1, ADAM12, TMC1, CEP164, IL1RAP, ATRNL1, SLFN13, GUCA1B, DST, TMEM26, CABLES2, RGS20, COL6A3, C14orf132, PHETA1, DTX1, FREM2, SCN8A, MICAL3, LHX6, TTI2, PCDHGA9, ZNF92, RSPH10B2, FAM167B, CYS1, SLC52A3, TAOK3, BTN3A2, PFKL, SPAG5, PRR15, AGRN, MAMLD1, SIM1, MAP7D2, PCDHA2, MACROH2A2, ZNF438, CILP2, SMPD3, P4HA1, ALKBH8, HSPA4L, TRMT61B, AHDC1, CEP41, FBLN2, NBEAL1, SLC5A1, RNF168, EXOC3L4, NLRP12, UPK1A, ADAMTS13, CAPN15, FIRRM, HHEX, DENND2B, TMEM170A, AEBP1, RGS3, SERPINA3, CD300A, SH3PXD2B, PLAG1, CLTCL1, GLYCTK, HTRA4, CPNE2, GAL3ST4, THPO, RADIL, SSB, SLC35G1, TRABD2B, MAP3K10, ALPK3, KRTAP5-2, CARMIL2, NR3C1, CCDC62, POMK, GJB2, MYO15A, RNF187, ORAI1, DHX16, CEP131, KCNE1, PAPPA, PDCL, LGI2, PCNT, FZD10, TMEM79, SLC39A14, PTGIS, APOBEC3C, STEAP4, CENPA, UHRF1, CLDN11, TSPAN11, NCKAP5L, PGAP1, MBNL1, FCRL3, MIF4GD, PSMB8, IL4I1, TFAP2A, HHIP, PCDHA3, TRIM47, RHOBTB2, ZCWPW1, GJB3, UBE2Q2, BCOR, FFAR2, CWC27, NFIX, PDXK, KRT10, RSPH4A, SOX12, ZSWIM4, PTPRE, RABL6, SERP2, LYZ, OR5C1, KRT15, PALB2, SLC6A16, PIK3C2G, MEIS3, HUNK, SCHIP1, ZKSCAN1, DNAJC12, MYADM, PCDHA1, SEMA3F, CLMB, ALK, WNT2, CASKIN2, PARP3, NOC4L, APOBEC3F, LDHA, FMN2, CD300LB, TMEM51, DUSP8, ATOSB, DGLUCY, COL11A1, CFAP157, CEP250, SLC39A13, LRRC4C, MUC5B, MAP3K8, DDX41, GLDC, IL15RA, RASA4, CXCL14, PRXL2B, USP6NL, PCDHGA3, SP140, RAPGEF3, ADAMTS19, KCNAB2, MTA3, CAPN1, S1PR4, ITPRIP, HOXB6, IQCC, OR1J2, CAMK1D, APOLD1, TRIM7, PUS10, LIX1L, LRRC49, ASPHD1, SFN, UNKL, MYORG, JAKMIP2, RASD2, MOCS1, RSRC2, CMIP, GRID2IP, GRIN1, PRTFDC1, ZYX, TRIM46, NKAIN1, SLC9A5, NKD2, KIAA0825, CRMP1, CALHM5, AGA, PLAUR, PCDHGB1, SLIT3, DCAF15, GJB5, TYROBP, KLHDC4, HES7, HIP1, PLEKHG4B, SLC35F6, TTLL6, PLAAT3, TENT5A, FBLN1, AIMP1, TRPV4, SLC38A7, FGF7, PIANP, MFHAS1, INTS7, MEGF9, OR2C3, SNRPN, GGH, NME4, COL4A3, CYP4A11, CARD14, COL4A4, LPA, TRIL, SLAMF1, ANKRD33B, LPAR5, CHRDL2, TMEM92, NPC2, KIF5C, CTF1, COQ10A, MCF2L, NUDT18, CSGALNACT1, NDE1, TUBA4A, DIS3L2, MMP16, ZNF215, B3GNT9, TAFA5, ISG20, TNXB, LRG1, NR4A3, PPARA, ANXA2, FAM110C, ISG15, TRADD, GPIHBP1, CUZD1, ARHGAP27, PLD4, PLEKHG2, MRAS, IGFALS, CEACAM5, RECQL4, EML2, SPATS2L, CPPED1, CLIC3, FHIP2B, ZMAT1, PCDHA12, ABCA2, USP28, FBXW5, ZBTB34, CCDC170, THSD1, ECE2, RHOV, CLSTN3, DOK7, TUBB2B, CACNA2D2, SLC2A6, SNPH, NUPR2, FAM86B2, MAN2B2, ENTPD2, PYHIN1, ABHD12, KAZN, AP2M1, MARCO, TMCO6, SOX10, WDHD1, CCDC12, ZNF541, SCLT1, KREMEN2, SPRR1A, CCR7, PABPC4L, ADAMTS15, GMIP, SULF2, CARHSP1, RIN3, ACTN1, NMNAT2, RASSF7, ZNF879, MDFI, SPATA32, FAM43A, SIGLEC7, BHLHE40, FNDC1, TMEM273, HMOX1, NRK, CRIP2, ZNF19, TMEM63B, RTCB, EXD2, P2RY2, ZNF486, SMPX, AMPD3, ANK2, LRP1B, YIPF6, VAX2, TFAP2C, FZD7, IKZF3, LAMB3, TFE3, FAM76B, KCTD2, KIF7, ARHGAP26, LACC1, CYP2W1, PAK6, WIPI2, PILRA, PRR11, ARHGEF11, SLC39A5, PLEKHD1, TNIP3, AMBRA1, ARHGAP44, HECW1, COL9A2, BCAR1, FDFT1, LAMA3, MREG, LZTS1, IGF2BP2, PPP1R1B, ZBED2, PROX1, RUMY4, LRRN1, SIRT5, MYBL2, FUT2, ANKRD65, PSMB2, PPFIA4, TNFAIP2, GPR161, PFKFB3, TMEM63A, ROR2, C21orf58, OR10G2, TAP1, ADGRF5, AKR1E2, SERPINE1, GALNT12, SPIB, KCNA3, PLP2, FAM50B, LAT2, COL17A1, BACE2, SOX9, AFAP1, TRPC7, KBTBD6, ADAMTSL2, ZNF675, ERBB4, PCDHGB4, FNDC3A, OR1L4, TNFRSF10A, NAPEPLD, CACNB3, MSRB2, MAPK8IP2, ATOH8, SOCS1, TCF7L2, LILRB5, TNFAIP3, IMPG2, AGAP2, SAMD12, PCDHGB5, MYO1E, HOXC8, SLC45A1, STARD9, ENKD1, ERI1, HDAC7, SPACA9, DNAH2, RFLNB, PLXNB3, FAM111A, SUGCT, RAB37, MOCOS, DEF8, PALLD, HSPA12B, CLDN4, FOXD3, GNA15, B3GNT7, PRDM11, TNIK, ADCY1, CDCA5, MCOLN1, KRT86, FNDC5, PLOD1, CARD6, SHOX2, RASGEF1B, TOX3, LRP2, KCTD5, TIGD4, PCDHA8, CD7, FLG, DMKN, TBX1, ANKRD29, LDLRAD1, MSC, LOXL2, RGPD1, PDK1, RASGRF1, DEPDC1, CDH7, C1R, ETV5, PPARGC1A, BBX, SNCAIP, APOL6, INSM1, TENM4, COLGALT1, DDIT4, SLC16A7, PCDHGB3, TSSK6, PRSS3, AK7, MUC3A, UNC119, CD248, TIMP1, PROCA1, PCDHGB7, SPOCD1, CLIP3, HSPG2, CNTNAP3, TMEM200A, PITPNM1, FOXP2, APBA2, STAT2, PCDHB3, SCUBE1, CCNO, PPP1R14A, ALDOC, ATP2A3, NRXN2, SDC4, SULF1, RASAL1, PLXNC1, ZNF395, GLT8D2, SERPINA1, BCORL1, IFIT2, RIN1, H2BC15, AGR3, TP53INP2, ELMOD3, ZFP36L1, MTF1, ACTG1, NUDT10, FBXL18, SANBR, TXNRD1, KIAA1755, ZNF469, ADGRE2, COL13A1, OBSCN, IRF5, SLC25A13, YKT6, HMGN5, GALM, LAMC2, VSIG10L, KLF6, DMTN, CCR10, HOOK3, CTSB, GORASP1, MAP3K13, PPP1R14C, BOK, DNM1, PCK2, MT1F, SLFN11, FAM3D, EVC2, NR2E3, PCDHGA12, GRM7, VPS8, CFAP58, CA12, SFRP4, PTGFRN, FIGNL2, KCNJ12, SACK1E, RCOR1, USF3, STIL, ALPK1, NR4A2, MMP2, MAP1LC3A, APCDD1L, SLC4A2, CKAP2, CTSV, HHIPL1, HSD17B14, GGT1, FRMPD3, CTAGE6, RBBP5, ARHGAP12, RBM44, SRP9, SLC39A4, TRIM34, TMCC2, VIPR1, NFKB2, CACNA1H, FAM193A, FBXL17, PTBP2, MAP4K2, MAGED4, TMEM154, RTL6, GLB1, THAP8, ZNRF1, CTNNBL1, RAB19, BIN3, PTK6, S100A10, ITGB2, EIF4EBP1, SLC37A1, ZNF831, C3, SLC14A2, KIF18B, KIAA0930, PPP1R3F, NYNRIN, PYCR2, NDRG2, COL10A1, MUC1, PPFIA3, WDR76, KRT19, TBC1D1, PBX4, PCNX2, SPTBN1, HPCAL1, PPP3R1, CBLN1, OPTN, FAM149A, JAK3, FBLN5, TNS4, CACNB1, SNX7, B4GALNT3, SPEF1, ZNF296, PAQR6, ERICH5, SLC7A5, ERP29, H3C7, DZIP1L, GATA3, RGMA, IL5RA, GPR37L1, ASPM, DCAF4L1, ZC3H10, PAK3, GSC, TCEAL9, POLA2, HSPA6, SPMAP2, AGBL2, RUNX1, DCLK1, IST1, ABCB9, C9orf153, ERFE, CCNF, PGBD2, SRC, ACBD4, VAMP3, HILPDA, DLG3, ANGPTL8, PDLIM2, ZC3H18, FGGY, RPP25, OR8D1, STARD4, UBE2C, ALS2CL, COL5A2, FERMT1, SSC5D, DRC8, SP6, MMP9, CFC1B, IQGAP3, GFOD2, ZC3H12B, ISM1, ANO9, NMNAT3, NEURL1, BRME1, MAGEL2, CCDC81, TNFSF15, IBA57, IRX5, MVP, ZNF699, GPC1, GPR137B, VAV2, PATE3, G6PD, ARL17A, CEACAM6, TCF3, PPP1R3B, LYNX1, HS1BP3, THAP10, NEURL3, FZD8, KIF1A, HS3ST3A1, TBC1D3B, MUC4, RIMS2, LGALS3BP, MTMR8, MSANTD1, ARK2C, PHYHIP, BNIP3L, EPOR, ME1, IFIT5, STAR, ZNF668, SP4, CHST3, TYMP, SLC29A4, ITGB1BP2, SOD3, WNK2, DAB2IP, MRC2, CDH23, ADGRD1, FRMD5, KCNQ3, GTF2IRD1, ZFYVE28, GPX8, RGPD3, CCDC184, MAGEE1, DUSP5, SOWAHD, FZD2, TCF4, KDM2B, IFT140, C9orf50, ANKS1B, OSBPL7, BECN1, E2F3, BMAL1, CHMP7, LY6G5C, SLC19A1, FAM220A
Column: mmc3.xlsx-S11A_hyper_m6A_mPCa_vs_PCa-The_hyper-methylated_genes_in_metastasis_group_compared_to_primary_group

Genes (997): PPHLN1, GAPDH, STAG3, APOO, DRC10, ELOVL2, HLA-DRB5, ATP2B1, MINDY2, DZIP1, CD101, FICD, BMP8A, CCDC61, UBAP2, UQCRH, CELF6, MAPK4, WNT4, PABPC3, NFX1, ZSCAN22, RPS4X, CFAP43, MCCC2, KHDC4, PARP15, BRIP1, PRR18, GPT, NAV2, SEMA3C, RGS9BP, PLIN4, LRP8, SFXN2, COX10, SLC52A1, SYT6, SHANK3, MAST2, EMILIN3, MTMR8, CNTNAP3B, FLNC, COL4A3, DYSF, MFSD12, GARIN6, VXN, SLC6A11, CFAP53, COL21A1, ERF, RXRA, SHISA6, GRK4, ZNF471, STARD8, ANKRD20A1, UNC13D, RPS27, CYB5R2, LRRC39, CDIP1, CPAMD8, DCDC1, CRLF1, TACC2, MYG1, PSMG3, SIGLEC11, PLA2G5, SEMA4G, GARRE1, ELN, CDK7, TNRC6C, PTPRD, CALCOCO1, SLC39A8, USP54, COL5A3, PTPN13, INTS1, CHGA, PARN, ANKK1, S100A2, CARD11, TLL1, BCAP31, BCDIN3D, KCNK12, PRX, ZNF628, BSN, PDE4DIP, THRB, OR52I2, ZNF568, MAOA, MIS12, BTF3, PITPNC1, RPL6, VTN, TRPV2, MATK, RASL11B, ACTG1, RPL30, ATP13A1, BCL7A, FAT3, EGR3, MDGA1, FAM47E, PAK1, EFHC1, SLC35E2B, CHCHD10, IFNGR2, ADRB1, NACA, STX8, MDN1, BARHL1, MOSMO, MLH3, PREX2, EIF3E, XYLT1, FBXO4, MTFR1, ABLIM3, THSD7A, MEGF8, ADAMTS3, TFG, PTGDR, TFRC, MISP, RPL3, NUTM2D, KCNH2, FOXD2, ABCB10, SCRIB, MTFR1L, GLT8D1, FTCDNL1, SHLD1, NXPE2, ONECUT2, ESPN, UCP3, CRADD, KLHDC9, KLF15, FOXD1, DBH, NCKAP5, TLN2, PGLYRP1, ANO2, VGLL3, TBL1Y, NADK, COG7, EPHA6, POU6F1, PDE7A, CHGB, CFAP90, ZNF382, GFUS, USP43, RRH, CYP4F22, UBE2I, RPL5, GSDME, ZNF697, ARHGEF10L, IL33R, SLC6A1, TMEM201, RCN1, ARHGEF16, ELF5, SPON2, CCDC40, RPL18, CSF1, ZNF827, STAP1, CST4, SGSM2, ZFYVE28, ATP6V0B, TFF3, BBOF1, LCLAT1, C2CD4C, COL12A1, WASHC2A, RPL12, RHOU, PRPF8, RPS14, PLPP4, SPATC1, POLG2, GTPBP10, ARL3, RAB44, EPHA10, TENM3, PTP4A3, VPS52, CYP1B1, KCNN2, AK9, KLHL31, ASB2, DLL4, ARHGEF7, FDXR, FMOD, SLC36A1, ZNF536, COL25A1, POPDC3, SLC45A4, ZNF35, CDCA7L, SACK1F, DCK, ZC3H12A, DHX35, CLGN, GTPBP4, ZNF93, CCNL2, ADAMTS5, RLIM, C12orf57, SLC1A1, ARHGAP20, NLRC3, CABCOCO1, DENND2A, FGFR3, CFAP77, SART1, SYTL4, MPND, SLC23A1, GNPAT, HES6, LRRC19, HFM1, FAM227A, ARHGAP15, RPTOR, SKOR1, IQCH, TMCC3, POLR3C, RBP7, OCLN, RPLP0, RNASE3, ADPRM, RPAP1, SLC26A2, VIPR2, DLGAP2, RGPD4, RIC8B, EEF2, MTHFD2L, PRUNE1, CABP1, RFX1, CHST2, SOX8, SGK3, FAM13C, ZNF512B, RAP1GAP, NRXN3, CAMK2B, ZNF222, SPN, NTN1, NDUFAF8, KLKB1, C1QBP, FAM174B, NFIB, GABRB3, DHX33, DNAJC1, SLC46A2, TRAPPC8, GAL3ST1, CELSR2, YPEL4, IL20RA, AK5, FZD9, TSPOAP1, COL11A2, PRKN, ATCAY, TPM2, SLC41A3, CAMKK1, PSRC1, PLG, RPL13A, KCNH6, GRIK2, KIAA1614, HMGA1, CGREF1, GNAL, LETMD1, PATJ, NME9, ZNF837, TAF4B, TIMM10, GPSM1, C5orf63, CCDC7, TXNRD2, RAB41, ITIH5, RPP40, CSF3R, ASIC1, AGMAT, MRI1, SNRPD2, UBALD2, PAFAH2, TMEM220, PHF8, ADCY5, RPRML, AARS2, IQGAP3, IMPDH2, ENPP6, MUC6, CFAP91, CHMP4C, STK26, RPL31, ADSL, RAB9B, PTPRM, SLC15A4, TSHR, WDR93, GNMT, CDAN1, ZSCAN12, SYNE1, WTIP, DEFB131A, MED12L, TAF1L, SSBP3, OTULINL, MED11, CCSER1, POTEH, TP73, SLC16A10, FEM1A, RUVBL2, RNH1, CST2, BMF, RPS10, ISY1, ACP5, DPP9, NLGN4X, CRNKL1, LARP4B, C1orf115, CDC5L, ZBTB25, ZFP14, STIM2, ENAH, DYRK3, PIP5K1B, RAD21, VMAC, ARFRP1, ZNF780B, MINDY4, NT5DC1, PMVK, CA3, PCDH20, MRPL37, PLEK, FLYWCH1, RNF123, PLCD3, RARA, RGS9, AASDH, LNX2, ADAMTSL1, GP6, CTU2, MME, PRR5, AXIN2, ZNF331, AXDND1, TTYH1, ANOS1, NUAK1, PLD6, NAV1, BARX2, HECW2, ZSCAN5A, YARS2, RPL8, PDIA2, CEMIP, TCF7L1, SEMA3E, CPNE7, PLA2G6, HMGCS2, MINDY1, C19orf44, MYO16, RHOBTB3, RPH3AL, RBP1, GAREM1, E2F7, STEAP1B, TMC8, RPL22L1, SYNGAP1, ACACA, GCNA, PRKCE, ACKR5, BLTP3A, ERICH2, DNAH1, YPEL1, INKA2, SYT1, RCL1, FAM20B, TYSND1, PLEKHO1, PTCHD4, FIGNL2, CCNB3, DHX34, DDX20, NIBAN3, SIGLEC5, WNT11, FAM78B, GPHRB, SORD, REXO1, DNASE1L1, SCGB2B2, OR51A4, RXYLT1, CDK5R1, TP53AIP1, HDAC5, CBFA2T3, CLEC1B, NCAM2, MESP1, PARM1, LAMC3, ZRANB3, FBXW10B, NUTM2E, F8, HYAL1, FAM170A, TIAM1, TIPIN, ADAMTS13, ELAVL2, ARHGAP22, TNS1, LIMS2, GSTP1, PDE10A, LRP2BP, DISP3, SLC27A4, CDX2, ADRA2A, SLC43A2, RDH10, FBN1, MSI1, MACIR, LETM2, CDHR2, KITLG, OMA1, TBC1D3C, PLCG2, DET1, RAMP1, CASKIN1, SLC68A1, WNK3, SLC39A6, EFR3B, ANGPT1, SLC1A4, SLCO1A2, DEUP1, RPS8, ZC3H7A, DIAPH3, GPM6B, TTC21A, IFT122, SLC16A9, TBCC, TXNL4A, CRISP3, BCL2, ENTPD5, SLC9B2, MSS51, CYP2F1, POPDC1, PHKG2, CERS1, SCO1, HNRNPL, ZNF232, ZNF607, RASGRP2, RPL7, NPR1, TNFSF12, SLC45A3, GATAD2B, NUP88, MEFV, CFAP70, CDHR5, DNMBP, ATP1B2, SLC25A35, PITPNM3, STAMBP, RLN1, PTGFR, GJC1, IL34, ADGRV1, UBL7, CYB5R5, ZNF76, PITX1, WIPF3, KCNS2, SLC38A4, CILP, NRCAM, SOCS2, MTAP, NRROS, PPP2R2C, RASSF5, DENND1A, SLC17A5, RPL17, RALBP1, MOV10L1, IQCE, PROZ, B3GNT8, DMRTA1, CABLES1, RPSA2, NIPAL2, GABRG3, SAMD14, JAG2, BEST1, CLCNKA, SEMA6C, SPHK1, EEF1D, CCDC30, USP27X, HERC2, POLR1E, CDC42EP4, INPP5J, DHRS7, TTC7B, LOC728392, RUFY4, MAMSTR, FABP5, ASCL1, SMS, GCHFR, HSD3B7, ISOC2, URI1, RPGRIP1L, DBT, LPCAT4, GRAPL, ALDH3B2, HEMK2, SHISA8, KLK4, PTPN11, KANK3, MRPS9, SLC2A4, EEF1A1, ACTMAP, NTNG2, ST6GALNAC5, BRSK2, DNAJC27, PCSK1N, KIAA0753, MYH3, HGH1, FAM135B, CCDC77, DRAXIN, ERVFRD-1, TSNARE1, CTC1, SEMA6D, TCP11L2, TUBB, ARHGEF15, RAB37, APC2, POU5F1, ACP4, TPSB2, IGF1, TCEA2, APCDD1, CHST8, FAM221B, TMEM61, STXBP6, SFTPA2, ZGRF1, PPME1, ZNF346, SLC9C1, TRERF1, SPTBN4, ARHGAP19, PLK5, EIF5A, SMAD6, BOP1, LBH, MYO10, S1PR3, PROP1, C2orf72, ST8SIA2, FASTKD1, PSCA, ULK2, EIF3H, FRMPD2, ACMSD, RAB36, ARHGEF33, ADA2, BAMBI, NHLRC4, ADRA1B, TMEM150C, PDLIM5, BCHE, NUCB2, RGS5, NUTM2B, IGBP1, RYR2, GLIPR2, PTPRN2, STX4, TMEM242, NLE1, PFAS, LLGL1, SRPX, SLC75A1, PALD1, CLEC14A, SDK1, SYTL1, ZFP69B, METTL8, TSHZ1, RGPD3, ITGB7, SCFD2, MICAL3, HINT1, POLE4, BBS4, COQ8A, INPP5D, PSMA1, DNAJC24, CD72, TMCC1, RNFT2, ZNF30, MYO1B, ADCY6, ADGRB1, FLT4, CTDP1, RINL, RPS3A, WNT5A, ZBTB32, PEG10, NFATC2, MMRN1, WDR97, ADM2, NGLY1, FSTL3, KCNJ9, FAM184A, ZG16B, TMEM107, ETV4, MTARC1, LRRC8D, MRPS27, LIMA1, NHERF1, COL6A6, PITPNM2, MS4A18, GALNT16, KCNB1, ALDH3B1, DNAJB1, AASS, PLXNA1, GTF2H2, OR51G2, ATP2A3, PLEKHA1, SARDH, LAD1, SNCA, PRTG, ATP13A2, FOSB, FIGNL1, MOB3A, THG1L, CYP3A4, LYRM4, FER1L5, PPCS, CLCF1, SLX4, NOL7, UFC1, CNKSR3, SAMD10, MRPS18C, FBXW9, GDAP1, FCRL1, RELN, NPTXR, EGF, PPP1R9A, RPL23, RPS18, AKAP8, AFAP1L2, STK16, EXOC6, HK2, ASPH, DLGAP1, DIXDC1, AQP4, DDX55, C3orf52, ADGRB2, COX4I2, MYOM2, CDH19, TP53I11, ECI1, HHIPL1, GNAO1, TCAP, TRPS1, RPLP1, CLEC12A, KCMF1, MAP4K1, ABCA2, FGGY, HEATR3, FYB2, RPL26, RASL10B, ARSK, SPHK2, DNLZ, SLC48A1, CDKL1, ZC3H8, VAV1, ADD3, DBF4, ABTB3, COL28A1, RANBP17, CFAP57, EFCAB12, ANKRD18A, PZP, AKT2, DCAF4L1, EIF4B, LRRC73, DLG2, RPS5, ANK3, POTEG, GREB1, FGFRL1, NHSL1, PARD3B, PPFIBP2, TECPR1, UVSSA, SLC16A1, PPARGC1B, IGSF21, CCPG1, RPAIN, MS4A15, JRK, PABPC1, SLIT3, SSUH2, OTUD7A, AKAP1, ZBTB7C, FAM186A, MAOB, PLAA, CCDC81, STYX, C8orf34, IGFBP2, IL27RA, ZNF446, RPL28, INTS11, UTP14A, EBI3, RPS6, TBC1D10A, NEB, C16orf54, BTBD8, UNC80, ZNF34, C14orf93, C1QTNF9B, ID2, CAPN5, TBC1D30, CARF, PEX6, CACNA2D3, ZBTB3, NAP1L1, SYP, SKA2, TOP3B, ALOX15B, MLF2, PRELID3A, PLIN5, FOXD4L1, ATRN, NBPF1, TAF9B, MYLK3, TMEM14C, RSL24D1, CNN1, CPLX3, SLC16A8, ZFP82, C1orf159, MYH7B, LIMS1, NT5M, ZP3, SLC7A1, GNRHR, RTN4RL1, NLGN3, PUSL1, CRPPA, ADGRL2, RDH5, MTSS1, ABCB8, SPICE1, GABBR1, NFAM1, KLK14, NICN1, SNTG2, UNC5A, VDAC1, OPLAH, MYC, RPS21, NONO, GNB1L, AFDN, RPL11, WDR75, SAXO6, TOP1MT, PKNOX2, CAMK2N1, DMXL1, TCTN2, GTPBP3, CPSF2, FAM53B, MCF2L2, TMC3, CBS, TBKBP1, GNE, ALDH4A1, TMEM192, NAGA, TAS1R1, TRIM66, NCDN, MMACHC, SYNPO2, OPRK1, CROCC, SPATS2, CNKSR2, SPDYE6, FCMR, ZNF569
Column: mmc3.xlsx-S11B_hypo_m6A_mPCa_vs_PCa-The_hypo-methylated_genes_in_metastasis_group_compared_to_primary_group

Paper: PMC10130690 (part 3 of 4)
